Source: Rummagene, which extracts columns of genes from supplementary tables. Genes are given as human symbols even where the study used another organism, and not in the table's order.

Genes (1830): ABCA5 ABHD14B ABRACL ABRAXAS1 ACBD6 ACER1 ACKR3 ACOT13 ACOT9 ACSBG2 ACSL4 ACTA2 ACTG2 ACTR3 ACTR3B ACTRT1 ADAD1 ADAM15 ADAM2 ADAM21 ADAM32 ADAMTS5 ADARB1 ADCY7 ADGRL4 ADM ADO ADORA2B ADSL ADTRP AFDN AFG1L AFG3L2 AGA AGBL5 AGL AHNAK AHSP AIFM1 AIMP2 AK6 AK7 AKAP12 AKAP4 AKAP9 AKNA ALDH9A1 ALG6 ALKBH7 ALLC ALPL ANAPC10 ANGPTL1 ANGPTL6 ANKH ANKMY1 ANKRD18A ANKRD27 ANKRD30B ANKRD40 ANKRD45 ANKRD46 ANKS3 ANLN ANO6 ANO8 ANO9 ANP32A ANTKMT ANTXR2 ANTXRL ANXA1 ANXA6 AP1M1 AP4S1 APBB1 APLP2 APOBEC4 APOO APRT ARG1 ARHGAP29 ARHGAP9 ARHGEF10 ARID1A ARID5B ARL4A ARL5A ARL6IP5 ARLN ARMCX3 ARMCX6 ARPC1B ARPC4 ARSA ART5 ASAP1 ASAP3 ASIC3 ASNSD1 ASPRV1 ASXL3 ASZ1 ATG2B ATP10D ATP13A4 ATP1A4 ATP5MC2 ATP6V1C1 ATP8B3 ATRAID ATXN10 ATXN2 ATXN3L AUP1 AURKAIP1 B3GNT5 B3GNT8 B9D1 BAIAP2L1 BARHL1 BBIP1 BBS12 BBS4 BCAP29 BCKDHA BCL11A BCL11B BCL2L14 BCLAF1 BDKRB1 BEND2 BEND7 BIN2 BIRC5 BLTP3A BLVRA BMERB1 BMP6 BNC1 BNIPL BOD1L1 BOD1L2 BOLL BORCS6 BPIFB2 BPTF BRCA1 BRCC3 BRDT BRINP1 BRINP3 BRME1 BRSK2 BTBD10 BTBD19 BUD13 BUD31 C10orf62 C11orf16 C11orf86 C12orf43 C12orf56 C14orf132 C14orf39 C16orf95 C18orf21 C18orf63 C1QBP C1R C1orf141 C1orf162 C1orf94 C20orf141 C20orf96 C22orf23 C22orf31 C2CD4C C2orf81 C2orf92 C3orf70 C5orf22 C5orf47 C5orf52 C6orf52 C6orf58 C6orf62 C6orf89 C8orf74 C8orf88 CAB39L CABLES2 CABS1 CACNA1G CACNA2D1 CACNA2D2 CALCRL CALU CAMK1D CAMK2D CAMK2G CAMK2N1 CAPNS1 CAPRIN2 CASP14 CATSPER4 CATSPERB CATSPERE CATSPERG CCDC112 CCDC12 CCDC125 CCDC126 CCDC134 CCDC137 CCDC158 CCDC169 CCDC170 CCDC181 CCDC191 CCDC22 CCDC30 CCDC34 CCDC63 CCDC73 CCDC77 CCDC86 CCDC87 CCDC89 CCDC92 CCN6 CCNA1 CCNB1 CCND2 CCND3 CCNG2 CCNI CCNJL CCR4 CCT7 CD14 CD164 CD248 CD4 CD44 CD79A CD99 CDC16 CDC23 CDC42BPA CDC42EP3 CDC42SE2 CDCA2 CDH2 CDHR1 CDIPT CDK2AP2 CDK7 CDKL1 CDKN2D CDRT15L2 CDV3 CDYL2 CEBPA CECR2 CENATAC CENPE CENPQ CENPT CENPX CEP126 CEP128 CEP162 CEP350 CEP43 CEP44 CEP70 CEP85 CEP97 CFAP126 CFAP20 CFAP276 CFAP43 CFAP46 CFAP57 CFAP58 CFAP65 CFAP68 CFAP73 CFAP74 CFAP77 CFAP91 CFAP96 CFAP97 CFAP97D2 CFAP99 CFD CGB3 CHAF1A CHCHD6 CHCT1 CHD1L CHGB CHIT1 CHM CHPT1 CHRAC1 CHST11 CIAO2A CIBAR1 CIDEB CIT CKAP5 CLASRP CLEC12A CLEC4E CLIC1 CLINT1 CLOCK CLTC CLTCL1 CLUH CMIP CMPK1 CMTM1 CMTM7 CNDP2 CNOT1 CNOT10 CNOT6 CNPY3 CNTFR COG3 COL15A1 COMMD7 COMMD8 COPB1 COPB2 COPS3 COX10 COX11 COXFA4L3 CPA5 CPD CPNE3 CPSF6 CPTP CPXM2 CRACD CRADD CRCP CREB3 CREB3L4 CREM CRIP3 CRISPLD2 CRLS1 CRYBG2 CSF2RB CSNK1G1 CT83 CTCFL CTH CTNS CTPS2 CTRB2 CTSS CUL1 CWH43 CXCL16 CXCL2 CXCL9 CXorf66 CYB5D1 CYB5R2 CYBA CYCS CYFIP2 CYGB CYP51A1 CYSLTR1 DAB2 DAD1 DAP DAPP1 DARS1 DBI DBNDD2 DBR1 DCAF4L2 DCAF5 DCAF6 DCAF8 DCDC1 DCHS2 DCTN2 DCTN3 DCTPP1 DCUN1D5 DCXR DDB1 DDIAS DDX19B DDX21 DDX3X DDX50 DDX6 DDX60L DEFB118 DEK DERL2 DET1 DGAT1 DGKG DGKH DGKQ DGUOK DHX58 DIS3L DIS3L2 DLD DMC1 DMRTC2 DMTF1 DMXL2 DNAAF3 DNAH6 DNAJA2 DNAJB1 DNAJB11 DNAJB12 DNAJB14 DNAJB8 DNAJB9 DNAJC18 DNAJC19 DNAJC3 DNAJC5G DNAL1 DNALI1 DNM3 DNMBP DNPEP DNPH1 DOCK7 DOLPP1 DOT1L DPCD DPH7 DPP7 DPP8 DRC9 DRICH1 DSC3 DSP DST DTL DUS2 DUS3L DUSP1 DUSP15 DUSP16 DUSP2 DXO DYM DYNC2LI1 DYRK2 DZIP3 EBF1 ECE1 ECT2 EEF2 EEIG1 EFCAB13 EFCAB3 EFCAB6 EFR3A EHBP1L1 EIF2A EIF2S3 EIF3G EIF4A3 EIF4EBP2 EIF5AL1 EIF5B ELAVL4 ELF1 ELF4 ELL3 EMC2 EMP3 ENO1 ENO3 ENTPD1 ENTREP1 ENTREP3 EOGT EP300 EP400 EPB41L4B EPHA10 EPN2 ERBB2 ERC1 ERCC6L2 ERGIC2 ERICH2 ERICH3 ERICH6B ERLIN1 ERVW-1 ESCO1 ESPL1 ETDA ETFA ETHE1 ETS1 ETS2 ETV1 ETV3 EVI5 EVL EXO5 EXOC1 EXOC3 EXOC7 EXOSC8 EZH1 FAIM2 FAM117B FAM161B FAM163A FAM184A FAM216A FAM217A FAM221B FAM227B FAM228B FAM229B FAM47A FAM81B FAM9B FANCA FANCD2OS FANCI FANK1 FAR2 FAT2 FAT3 FAT4 FBP1 FBRSL1 FBXO15 FBXO25 FBXO36 FBXO39 FBXW5 FCGR2A FCGR3B FCN1 FER1L5 FGD1 FGF21 FGFR2 FGL2 FGR FIMP1 FIP1L1 FKBP7 FLACC1 FLII FLNB FOSL1 FOXG1 FOXJ2 FOXR2 FREM2 FRY FSAF1 FSCN3 FUBP3 FUT1 FXR1 FXYD3 GAB1 GAGE12J GAL3ST1 GALNT7 GARIN1A GARIN1B GARIN6 GAS1 GATAD2A GCNA GDF9 GDPD4 GFM1 GFPT1 GGN GIMAP2 GIMAP4 GINS2 GJB2 GJB5 GJD2 GJD3 GK2 GLA GLB1 GLCCI1 GLCE GLIPR2 GLMN GLRX2 GMNN GNAO1 GNPAT GOLGA8B GOLGA8R GOLGA8S GOLT1A GPAT3 GPATCH8 GPBP1 GPC3 GPN3 GPR137 GPR161 GPR180 GPRIN3 GPS2 GREB1L GRHL2 GRIK5 GRINA GRK4 GSAP GSG1 GSS GSTCD GTF2A1 GTF2E1 GTF2E2 GTF3C3 GTPBP8 GTSF1L GUCA1A GUCA1C GUCY1A1 GULP1 GYPC H1-2 H2AC1 H2AP H2AZ2 H3C11 H4C13 H4C3 H4C4 H6PD HABP4 HADH HADHA HAL HAS3 HAUS5 HAUS6 HCAR3 HCFC1 HCFC2 HCN3 HDGFL1 HDHD2 HDIP1 HECA HECTD2 HECW2 HELLS HERC5 HESX1 HEXD HEXIM1 HGS HIGD2B HIP1 HIPK2 HIVEP1 HK1 HK3 HLA-A HM13 HMCES HMOX2 HMSD HNRNPDL HNRNPH3 HNRNPLL HNRNPUL1 HOOK1 HOXC5 HOXD10 HPS3 HSBP1 HSD17B6 HSFX4 HSP90AB1 HSPA8 HTT HYAL2 HYCC1 HYLS1 ICAM2 ICE2 ICOS IFI16 IFITM2 IFNE IFNGR2 IFT22 IFT54 IFT74 IFTAP IL13RA2 IL17RD IL18R1 IL1RN IL20RB IL22RA1 IMPDH1 INF2 INO80E INPP5F INSL6 INSM1 INTS13 INTS14 INTS4 INTS7 IPO4 IPO7 IQCC IQCH IQCN IQSEC3 IRAG2 IRAK3 IRF2BPL ISG20 ITGAX ITGB3BP IZUMO1 JHY JRK KANSL3 KAT6A KATNA1 KCNA2 KCNAB2 KCNT1 KCTD16 KDM1A KDM5B KDM5C KIAA1328 KIF15 KIF20A KIF20B KIF23 KIF5B KIF6 KIF9 KLC1 KLC3 KLF4 KLHL13 KNL1 KNOP1 KNTC1 KPLCE KRT23 KRT72 KRTDAP KTN1 KXD1 KYAT3 L1TD1 L3MBTL1 L3MBTL4 LAD1 LAMTOR5 LANCL2 LAPTM4A LARS2 LAT LCA5 LCP1 LDHAL6A LELP1 LENG9 LETM2 LFNG LGALSL LIAS LILRA5 LIMD2 LIN54 LIN7B LINGO1 LIPT2 LMCD1 LMNTD1 LMOD2 LPAR6 LRATD2 LRCH1 LRFN3 LRIG2 LRIT2 LRMDA LRP2BP LRP6 LRRC14 LRRC18 LRRC23 LRRC28 LRRC34 LRRC38 LRRC39 LRRC40 LRRC47 LRRC52 LRRC59 LRRC71 LRRC72 LRRC8C LRRCC1 LRRIQ3 LRRTM2 LRWD1 LST1 LTB4R LTBP3 LURAP1 LY6G5C LY6G6C LY6G6F-LY6G6D LYAR LYLDT1 LYPD3 LYPD4 LYPD6 LYRM4 LYRM7 LYZ LYZL2 LYZL4 MAFB MAFF MAGEB1 MAGT1 MAML2 MAN2C1 MAP2K7 MAP3K10 MAP3K6 MAP7D3 MAP9 MAPK1 MAPK1IP1L MAPKAPK3 MAPKAPK5 MAPRE3 MARCHF11 MARK1 MATCAP2 MBIP MBTD1 MCM4 MCMDC2 MCOLN1 MCTP2 MDC1 MDFIC MDN1 MECOM MED12L MED13L MED15 MED20 MED23 MEF2D MEIOB MESD METAP1 METRNL METTL14 MFAP1 MFAP2 MFF MFGE8 MFN1 MFNG MFSD11 MFSD2A MGAT4A MGAT4B MGP MIF MINDY1 MIS18BP1 MKNK2 MKRN2 MMACHC MMP14 MMP2 MMP24 MOB3A MOBP MOCS2 MORN2 MPP2 MPST MR1 MRFAP1L1 MRGBP MROH9 MRPL27 MRPL3 MRPL39 MRPL43 MRPL51 MRS2 MS4A14 MSANTD4 MSH4 MTIF3 MTMR2 MTRFR MVP MX2 MYBBP1A MYD88 MYH10 MYH2 MYH9 MYL9 MYO1B MYO1F MYO1G MYO9B NAA50 NADK NAP1L5 NBAS NBEAL2 NBR1 NCAM2 NCAPD2 NCAPG NCAPH NCBP1 NCBP2L NCEH1 NCOA2 NCOA7 NCOR2 NDRG1 NDUFAF1 NDUFAF2 NDUFAF8 NDUFB2 NDUFS7 NECTIN1 NECTIN4 NEDD1 NEDD9 NEFH NEK1 NEK11 NEK2 NEK4 NELL2 NEMP1 NENF NEURL1B NFKB1 NFKB2 NHEJ1 NHERF1 NIBAN1 NIPBL NISCH NIT1 NIT2 NKAP NKAPL NLN NLRP12 NLRP6 NMT1 NOC3L NOL11 NPTN NPTX2 NR1H4 NR2C1 NR3C2 NR4A3 NR5A2 NRAS NRCAM NRP1 NSUN4 NSUN7 NT5E NUCB2 NUDT17 NUDT21 NUP210L NUP37 NUP42 NUP85 NUP88 OARD1 OAZ1 OCIAD1 OCIAD2 ODF2 ODR4 OGA OIP5 OPA1 OPLAH OPRL1 OPTC OR6C75 OR6C76 OR7D2 ORC2 ORC3 ORC6 OSBPL2 OSBPL3 OSCP1 OSGIN2 OSM OTUD5 OTUD6A OTULINL OXCT2 OXSR1 P2RY13 P3R3URF PABPN1L PAFAH1B1 PAGE4 PAIP2B PALM PAPOLA PAPSS2 PARP2 PARP9 PASD1 PBK PBXIP1 PCBP1 PCDH17 PCDHA12 PCDHB2 PCDHB6 PCGF6 PCNA PCNX2 PCOLCE2 PCSK4 PCYOX1 PDCD10 PDCD4 PDE10A PDE1A PDE2A PDE4DIP PDHA2 PDILT PDK3 PDK4 PDLIM2 PDLIM3 PDP1 PDPN PDXDC1 PDZD11 PEBP1 PEG10 PEG3 PEX3 PFN3 PGAP6 PGK2 PGM3 PGP PHC2 PHF12 PHF2 PHF20 PHF23 PHF6 PHF7 PHKG2 PHLDA1 PHLDB2 PHRF1 PHTF2 PHYHIPL PIAS4 PIBF1 PIERCE2 PIGG PIH1D1 PIH1D2 PIK3C2B PIP5K1B PIWIL2 PKDREJ PKMYT1 PKN2 PKNOX1 PLA1A PLAGL1 PLCZ1 PLEK PLEKHJ1 PLEKHO2 PLIN1 PLK1 PLK4 PLOD1 PLOD2 PLSCR2 PMFBP1 PNMA1 PNMA5 PNMA6E PNMA8A PNP PNPLA1 PNPT1 PNRC1 POC5 POF1B POFUT1 POLE2 POLH POLL POLN POLR2E POLR2I POLRMT POM121L2 POTEA POTED PP2D1 PPA2 PPARG PPARGC1B PPHLN1 PPIA PPIL6 PPM1F PPM1G PPM1J PPM1L PPP1CA PPP1R12B PPP1R15B PPP1R17 PPP1R36 PPP1R3E PPP1R42 PPP2CA PPP2R1B PPP2R3B PPP2R3C PPP3CB PPP4R1 PRICKLE1 PRKAB1 PRKAR2A PRKCSH PRKD2 PRM1 PRM3 PRMT9 PROCA1 PRPF39 PRPH PRR22 PRR30 PRR7 PRSS12 PRSS54 PRSS57 PSAP PSIP1 PSMA2 PSMB9 PSMC3 PSMD1 PSMD14 PSMD3 PSMD8 PSORS1C1 PSTK PSTPIP2 PTBP3 PTGR3 PTK2 PTPMT1 PTPRA PTTG1 PUDP PUS1 PWP1 PWWP2A QARS1 QDPR QPCT QTMAN R3HDM1 RAB10 RAB22A RAB25 RAB28 RAB4A RAB7A RABEPK RACK1 RAD17 RAD9B RAF1 RALGAPB RAN RANBP17 RANGAP1 RAP1B RAP1GAP RAP1GDS1 RASGRP1 RASGRP4 RASSF2 RASSF5 RB1CC1 RBBP9 RBM12 RBM24 RBM3 RBM44 RBMX2 RBP4 RCOR1 RCSD1 RDX REEP3 REEP6 REL RER1 REST RFESD RFTN1 RFX4 RGL2 RGP1 RGS13 RGS2 RGS22 RGS3 RGSL1 RHBDD2 RHOBTB1 RHOXF1 RIBC2 RIPK2 RLIM RMDN2 RNASE11 RNASE7 RNASEH1 RNASEH2A RNF113B RNF133 RNF141 RNF152 RNF19A RNF212 RNF214 RNF216 RNF225 RNF6 RNGTT ROCK1 ROMO1 ROPN1B RPGRIP1L RPL27A RPL36 RPL39L RPP25 RPRD1A RPS14 RPS19 RPS24 RPS3 RPS4Y2 RPS6KB1 RPS9 RRAGB RRBP1 RRM1 RRM2 RSF1 RSPH6A RSPH9 RTN4 RUSC1 RUSC2 RXRA S100A11 S100A8 SACK1B SAE1 SAFB SAFB2 SAMD4A SAP130 SAP18 SAP30 SAR1A SARDH SART3 SAV1 SAXO1 SAXO2 SAXO5 SBNO1 SCEL SCG3 SCGB2B2 SCUBE1 SCYL1 SCYL2 SDC4 SDHAF3 SDR16C5 SEC11A SEC61A2 SEL1L2 SELPLG SEMA3C SEMA4D SENP6 SENP7 SEPTIN1 SEPTIN12 SEPTIN3 SEPTIN4 SEPTIN6 SERAC1 SERINC1 SERP2 SERPINB10 SERPINB2 SERPINB3 SESN2 SESTD1 SETD5 SETMAR SF3B1 SFMBT1 SFN SFXN4 SGK1 SGO1 SGSH SH2B2 SH2D1A SH2D3C SH3BP5 SH3GLB1 SH3KBP1 SHC1 SHE SHPRH SIDT2 SIGLEC14 SIGMAR1 SIM2 SIN3B SKIC2 SLC11A2 SLC1A4 SLC25A25 SLC25A31 SLC25A39 SLC25A43 SLC25A6 SLC29A1 SLC2A14 SLC30A3 SLC34A2 SLC35F6 SLC38A1 SLC38A2 SLC39A3 SLC45A4 SLC4A8 SLC51B SLC5A3 SLC68A1 SLC6A16 SLC71A2 SLC7A6OS SLC9A5 SLC9C1 SLCO3A1 SLCO5A1 SLCO6A1 SLPI SLX4 SLX9 SMARCC1 SMARCC2 SMC1B SMCR8 SMG1 SMIM9 SMKR1 SMPD2 SMS SMTN SMURF2 SMYD2 SMYD5 SNAP29 SNAPC1 SNRNP48 SNUPN SNX1 SNX18 SOFU1 SOS1 SP100 SP3 SPACA6 SPAG4 SPAG6 SPANXB1 SPANXN4 SPAST SPATA17 SPATA20 SPATA21 SPATA31C1 SPATA31D3 SPATA32 SPATA33 SPATS1 SPDYE4 SPI1 SPMIP1 SPMIP10 SPMIP11 SPMIP5 SPRR2E SPRYD3 SPSB4 SPTAN1 SPTBN1 SQOR SRBD1 SREBF1 SRPK1 SRSF5 SSB SSBP2 SSMEM1 SSNA1 SSR1 SSR3 SSX1 SSX2IP SSX3 ST6GALNAC2 ST6GALNAC6 ST7L STAG2 STAM STAP1 STAT2 STAT3 STAT4 STAU1 STIL STIM1 STK11 STK24 STK32C STK33 STK4 STMN2 STRN STRN3 STT3A STX12 STX18 STX8 STYX SUB1 SUGP2 SULT2B1 SUN5 SUPT16H SURF2 SYCE2 SYCP2L SYCP3 SYNGR2 SYNRG SYT16 SYTL3 TADA2A TAF1D TAF2 TAF4B TAF5 TAF9 TAF9B TAMALIN TANK TAOK1 TAOK2 TAPBPL TAPT1 TARS2 TASOR TBC1D12 TBC1D21 TBC1D7 TBCEL TCAP TCEAL1 TCEAL8 TCERG1L TCF25 TCFL5 TCIRG1 TCTN2 TDRD1 TDRD5 TDRD7 TDRKH TEC TEKT1 TENT5B TERF1 TES TESMIN TET2 TET3 TEX13A TEX13C TEX264 TEX35 TEX44 TEX48 TEX51 TEX53 TEX9 TFB2M TFCP2 TFDP1 TFIP11 THAP10 THAP6 THBD THOP1 THUMPD3 TIAM1 TIAM2 TIGD7 TIMM50 TJP2 TKTL2 TLCD3A TLE3 TLE5 TLK1 TLK2 TLNRD1 TLR1 TM2D1 TM4SF4 TM7SF3 TMCO5A TMED5 TMEM120A TMEM123 TMEM126B TMEM131L TMEM144 TMEM147 TMEM200B TMEM202 TMEM210 TMEM217 TMEM219 TMEM232 TMEM238 TMEM239 TMEM270 TMEM33 TMEM41B TMEM60 TMEM63C TMEM65 TMEM67 TMEM9B TMOD3 TMUB2 TMX1 TNFAIP2 TNFAIP6 TNFRSF10C TNFRSF1A TNFRSF1B TNFRSF4 TNFSF9 TNNI3 TNNT1 TNP2 TNPO3 TNS2 TNS4 TOM1 TOMM20L TOP1 TOP2B TP53BP1 TP53TG5 TPD52L3 TPM4 TPRG1 TRA2A TRAT1 TREM1 TRHDE TRIM27 TRIM29 TRIM41 TRIM54 TRIM8 TRIO TRIP4 TRMT2B TRMT44 TRMT6 TRNT1 TRPM2 TSACC TSC22D4 TSEN34 TSHZ3 TSPAN12 TSPAN14 TSPAN19 TSPAN32 TSPAN4 TSPYL2 TSPYL4 TSR1 TSSK2 TSTD1 TTBK2 TTC12 TTC13 TTC16 TTC21B TTC23 TTC27 TTC39A TTC39B TTC7A TTK TTLL10 TTLL2 TTLL6 TTLL9 TUBA1C TUBA3D TUBA3E TUBGCP6 TUFM TUFT1 TXK TXNDC2 TXNIP TXNRD3 TYMP TYSND1 TYW5 U2AF2 UBAP1 UBASH3B UBE2A UBE2D2 UBE2Q1 UBL4B UBLCP1 UBP1 UBQLN2 UBQLN3 UBR7 UBTF UBXN10 UFC1 UFD1 UGDH ULK4 UPK3A UQCC1 URI1 USF2 USO1 USP2 USP25 USP44 USP6 USP9X USP9Y UTP15 UTP20 UTS2B UXS1 VAMP5 VBP1 VCF1 VDR VEZT VGLL4 VIPR2 VIRMA VMA12 VMP1 VPS33B VPS36 VPS37A VSTM4 VWA3A VWA3B VWA5A WASHC2A WDHD1 WDR11 WDR72 WDR90 WHAMM WNK2 WTAP XIAP XKR3 XKR6 XKR9 XPA XPO7 XRCC5 XRCC6 YBEY YJU2B YLPM1 YWHAE YY1 ZACN ZBBX ZBTB22 ZBTB45 ZC2HC1B ZC3H12A ZC3HC1 ZCCHC13 ZDHHC18 ZFAND4 ZFHX2 ZGRF1 ZIM2 ZKSCAN4 ZMYM2 ZMYM3 ZMYM4 ZMYND10 ZMYND12 ZNF121 ZNF148 ZNF232 ZNF236 ZNF275 ZNF281 ZNF329 ZNF385B ZNF397 ZNF407 ZNF410 ZNF473 ZNF546 ZNF559 ZNF577 ZNF608 ZNF624 ZNF655 ZNF672 ZNF703 ZNF711 ZNF791 ZNF792 ZNF829 ZNF850 ZNFX1 ZNRD2 ZPR1 ZSWIM2 ZWILCH ZXDB
Column: mmc2.xlsx-spII_comp_spII-spI-Symbol

Genes (132): ABCA1 ACVR1 ADAM23 ADGRL3 AFF1 AFF3 ALS2 ANK3 ANXA7 ARID5B ARRB2 ARRDC3 ATRNL1 B3GNT2 CAMK2N1 CAPN2 CCDC6 CCNJL CDCA7L CDK14 CDK17 CERS6 CHD1 CLTB CTPS2 CTSO DCAF12 DDX52 DLGAP4 DOCK5 DOCK8 DPPA4 DPYSL2 DUSP6 E2F6 F2RL1 FAT1 FLNB FOXO4 FREM2 FST GBP2 GFRA1 GTF2B HELB HES1 HEXB HIVEP1 IGF2BP3 IGFBP6 IL17RD IL18 IRF2 KAT2B KDM1B KIF13A KMT2C LBH LCLAT1 LGSN LRIG3 LRRC38 LTBP1 MAP3K5 MAP4K4 MB21D2 MED13L MGAT4A MRPL1 MTR MTUS1 MYO1E NAB1 NDRG2 NEDD4L NFATC2 NFKBIZ NR5A2 OSBPL3 OSBPL6 PARP4 PBX1 PDPN PHF3 PIK3CA PITPNC1 PIWIL4 PPP1R9A PPP3R1 PRKCA PTPN14 PTPRG PYGL RAP1B RBM24 REST RGS16 RORA S100A10 SALL1 SAMHD1 SCARB2 SETD7 SH3D19 SIRPA SLC38A1 SLC43A3 SLC44A1 SMAD3 SMAD6 SOX4 SPTSSA STK24 STX3 STX7 TCF4 TCF7L2 TDRD1 TEC TGFBR3 TGIF1 TIAM1 TJP1 TRIO TTC39C TXNIP UGCG UTRN VAV2 WASF2 WDSUB1 ZBTB16
Column: mmc4.xlsx-B_List_of_common_genes_134-genes
Caption: respectively, were differentially expressed between these two populations (fc > 1.5, p < 0.02; **Table S7**)  Table S7. Comparison of DEGs in murine and human spermatogonia(A) List of DEGs from comparison between the undifferentiating spermatogonia (KIT-) and the differentiating spermatogonia (KIT+) populations in mice (fc>1.5, p<0.02).(B) List of genes conserved between the human β-2M−SPα-6+THY1+ and murine β-2M−SPα-6+c-kit- cell populations (fc>1.5, p<0.02 for both lists)

Genes (2199): A2M AACS AADAT AAR2 ABCA1 ABCG2 ABHD1 ABHD2 ABI1 ABI3 ACAT1 ACR ACRBP ACRV1 ACSBG2 ACSL1 ACSL4 ACSS2 ACTL10 ACTL6A ACTL7A ACTL7B ACTL9 ACTR1A ACTRT2 ACTRT3 ACVR1 ACYP1 ADAM10 ADAM18 ADAM2 ADAM23 ADAM29 ADAM30 ADAM32 ADAMTS6 ADAT1 ADCY10 ADD1 ADGRA3 ADGRG2 ADGRL3 ADGRV1 ADO ADTRP AFF1 AFF3 AGA AGBL2 AGBL3 AGBL5 AGFG2 AGGF1 AGL AGO4 AHCTF1 AHR AK5 AK7 AK8 AKAP1 AKAP14 AKAP19 AKAP3 AKAP4 AKAP9 AKR1E2 AKT3 AKTIP ALG3 ALKBH5 ALKBH7 ALS2 AMN1 ANAPC11 ANKAR ANKLE2 ANKRA2 ANKRD10 ANKRD13A ANKRD27 ANKRD28 ANKRD30B ANKRD31 ANKRD36B ANKRD37 ANKRD40 ANKRD45 ANKRD61 ANKRD62 ANKRD7 ANOS1 ANXA4 ANXA7 AP1AR AP1B1 AP2A1 AP2A2 AP2B1 AP4M1 AP5B1 APC APH1B APLF APLP2 APMAP APOO APOOL AQP5 AREL1 ARF1 ARFGAP2 ARFGAP3 ARGLU1 ARHGAP10 ARHGAP12 ARHGAP28 ARID1A ARID4A ARID5B ARL4D ARL5A ARL6IP1 ARL6IP5 ARMC3 ARMH2 ARMH4 ARPC3 ARPC4 ARRDC3 ARRDC4 ARSA ART3 ART5 ASAP2 ASB17 ASB9 ASCC2 ASF1B ASNSD1 ASPH ASRGL1 ASXL3 ATF6B ATF7IP2 ATG4D ATG5 ATG9A ATG9B ATIC ATP10D ATP13A2 ATP1A3 ATP1A4 ATP1B2 ATP23 ATP2B4 ATP5MC2 ATP6AP1 ATP6V0A1 ATP6V0B ATP6V0C ATP6V0E1 ATP6V1C1 ATP6V1F ATP8A2 ATP8B3 ATRAID ATRNL1 ATXN2L ATXN3 AUP1 AURKAIP1 AURKC AZIN2 B9D1 BABAM1 BAG6 BANF1 BANF2 BANK1 BARD1 BASP1 BBIP1 BBOF1 BBS4 BBS5 BBS7 BBX BCAP31 BCKDHA BCL2 BEND2 BEND4 BFAR BIRC2 BLMH BLTP2 BLTP3A BMP5 BMP6 BMPR1A BOD1L2 BOLL BPIFA3 BPNT1 BRCA1 BRD8 BRDT BRINP1 BRMS1L BROX BTBD16 BUD13 BUD23 C10orf62 C14orf39 C15orf61 C16orf82 C16orf95 C17orf75 C18orf63 C19orf44 C1GALT1 C1GALT1C1L C1QBP C1orf105 C1orf146 C1orf185 C1orf21 C1orf56 C20orf144 C22orf23 C2CD4C C2orf68 C2orf78 C2orf92 C3orf38 C4orf46 C5orf22 C6orf89 C8orf48 C8orf89 C9orf153 C9orf43 C9orf57 CAAP1 CAB39L CABCOCO1 CABIN1 CABLES2 CABS1 CABYR CACNA2D1 CADPS2 CALHM1 CALM2 CALM3 CALR CAMK1D CAMK2D CAMK2N1 CAMK4 CANX CAP2 CAPN11 CAPNS1 CAPRIN2 CAPZA3 CARF CARMIL1 CARTPT CASP4 CASZ1 CATSPER1 CATSPER3 CATSPERG CATSPERQ CATSPERT CAVIN3 CBLL2 CBX5 CBY1 CCAR2 CCDC110 CCDC136 CCDC148 CCDC158 CCDC160 CCDC163 CCDC169 CCDC182 CCDC191 CCDC196 CCDC24 CCDC42 CCDC54 CCDC6 CCDC62 CCDC73 CCDC83 CCDC87 CCDC89 CCER1 CCNA1 CCNB1 CCNB3 CCNDBP1 CCNE1 CCNE2 CCNI CCP110 CCT3 CCT6B CCT7 CD226 CD300LF CD33 CD3D CD46 CD47 CD59 CDADC1 CDC37L1 CDC45 CDC50A CDC5L CDC6 CDCA3 CDCA5 CDCA7L CDH2 CDIN1 CDK17 CDK2AP2 CDKL2 CDKN2C CDKN2D CDYL2 CEBPD CECR2 CENPH CENPU CENPX CEP104 CEP112 CEP126 CEP164 CEP250 CEP295 CEP295NL CEP41 CEP57L1 CEP68 CEP70 CEP78 CEP85 CERS3 CERS6 CETN1 CETN3 CFAP107 CFAP126 CFAP161 CFAP184 CFAP20 CFAP206 CFAP210 CFAP251 CFAP263 CFAP276 CFAP300 CFAP45 CFAP52 CFAP90 CFAP95 CFAP96 CFAP97D1 CFL1 CHAF1A CHAMP1 CHCT1 CHD6 CHGB CHIC2 CHM CHMP4A CIAPIN1 CIMAP1A CIMAP1C CIMAP3 CIMIP1 CIMIP2A CIMIP6 CIRBP CKAP5 CLASP2 CLASRP CLDN10 CLEC9A CLGN CLHC1 CLIP1 CLNS1A CLPB CLSPN CLSTN1 CLTA CLTCL1 CLU CMBL CMC4 CMTM1 CMTM2 CNBD2 CNN2 CNOT1 CNPY3 CNTD1 CNTFR CNTRL CNTROB COA8 COASY COBLL1 COCH COG3 COIL COPA COPZ2 COQ6 COX11 COX6B2 COX7A2 COX7B2 COX8C COXFA4L3 CPA5 CPEB4 CPSF1 CPTP CPXCR1 CRAT CREB3 CRIM1 CRISP2 CRISPLD1 CRTAP CRY1 CRYBG1 CSNK1A1 CSNK1G3 CSNK2B CSPP1 CST3 CSTF3 CSTPP1 CT47B1 CT55 CT83 CTCFL CTNNAL1 CTNNB1 CTNNBIP1 CTNS CTSA CTSD CTSL CTSO CUL4A CUL4B CUTC CWC25 CWF19L2 CXCL9 CXCR2 CXXC4 CXorf65 CXorf66 CYB5D2 CYB5R1 CYB5R3 CYB5R4 CYCS CYLC2 CYLD CYP4A22 CYP51A1 CYRIA CYSLTR1 DAD1 DAP DARS1 DAW1 DAXX DAZAP1 DBF4 DBI DCAF1 DCAF15 DCAF5 DCAF7 DCK DCLK2 DCTN2 DCTN3 DCTN6 DCUN1D4 DDA1 DDOST DDX21 DDX39A DDX43 DEFB118 DEFB119 DEFB121 DEGS1 DENND11 DENND5A DEPDC1 DEPDC1B DEPDC4 DERL2 DESI1 DEUP1 DGAT1 DHCR7 DHRS2 DHX16 DIAPH2 DIP2B DIXDC1 DKKL1 DLG1 DMC1 DMRTB1 DMRTC2 DNA2 DNAAF1 DNAAF19 DNAAF8 DNAH1 DNAH14 DNAH17 DNAH8 DNAI1 DNAI2 DNAI7 DNAJA3 DNAJB1 DNAJB11 DNAJB12 DNAJB9 DNAJC18 DNAJC27 DNAJC30 DNAJC4 DNAJC5B DNAJC5G DNAL4 DNHD1 DNM2 DNMBP DNMT1 DNTTIP2 DOC2A DOCK10 DOCK11 DOCK5 DOCK8 DOT1L DPCD DPEP3 DPH2 DPH7 DPP7 DPPA4 DPYSL2 DPYSL5 DR1 DRAM2 DRC1 DRC2 DRC3 DRC5 DRC7 DRC8 DRC9 DRG1 DSC2 DSG2 DSN1 DSP DTD1 DTL DUS1L DUS3L DUSP21 DUSP6 DVL2 DYNC2H1 DYNLRB2 DYNLT2 DYRK1A DYRK1B DYRK4 DZIP1 E2F6 EAPP EBF3 EBP ECPAS EDC4 EEA1 EEF1AKMT2 EEF1G EEF2 EEIG2 EFCAB5 EFCAB6 EFEMP1 EFHC2 EFHD2 EGLN1 EGR1 EHD1 EI24 EID3 EIF2AK2 EIF2AK4 EIF2S1 EIF3B EIF3K EIF4E3 EIF4H EIF5A2 EIF5AL1 ELAVL1 ELAVL2 ELF4 ELK3 ELL ELL3 ELOF1 ELOVL4 ELP5 EMC3 EMC7 EMC9 EN1 ENAH ENO1 ENPEP ENPP1 ENTHD1 ENTREP3 EP400 EPB41L4A EPHA1 EPHB2 ERBB3 ERBB4 ERCC2 ERCC6L2 ERGIC3 ERI2 ERI3 ERICH2 ERICH5 ERICH6 ERLIN1 ERO1A ERO1B ERP29 ESPL1 ESX1 ETAA1 ETNK1 ETNK2 ETV3 EVC EVI5 EXD1 EXD2 EXO5 EXOC6B EXT2 F11R F2R F8 FAAH FADS1 FAHD2A FAM114A2 FAM117B FAM133A FAM149B1 FAM161B FAM186A FAM186B FAM187B FAM199X FAM209A FAM216A FAM228A FAM229A FAM229B FAM78B FAM9B FANCA FANCD2 FANCD2OS FARP1 FASTKD3 FAT1 FAXC FBLN5 FBP1 FBXL5 FBXO24 FBXO36 FBXO39 FBXO43 FBXW10 FBXW5 FCHSD2 FERMT2 FGF9 FGFR2 FHL5 FHOD1 FHOD3 FIS1 FKBP4 FKBP6 FKTN FLACC1 FLII FLOT1 FMR1 FMR1NB FN1 FNBP1L FNDC11 FNDC8 FNIP1 FOSB FOXA1 FOXC1 FREM2 FREY1 FRRS1 FSCB FSCN3 FSIP2 FST FTMT FUCA1 FUNDC1 FXR2 FZR1 G6PC3 GAA GAB1 GABARAP GABRA3 GABRR1 GAD2 GALNT1 GALNT11 GALNTL5 GAN GAPDHS GARIN1B GARIN3 GARIN4 GARIN5A GBF1 GBP2 GBP5 GCC2 GCNT4 GDF9 GDPD1 GEMIN4 GEMIN5 GEMIN6 GEN1 GFRA1 GFUS GGA1 GGCT GGN GGT7 GINM1 GINS2 GJC1 GJD2 GK2 GLB1 GLB1L GLCCI1 GLIPR1L2 GLS GMCL2 GMNN GNAQ GNG4 GNG7 GNL1 GNPAT GNPTG GOLGA2 GOLGA6L7 GOLGA8K GOLIM4 GPANK1 GPATCH2 GPATCH3 GPM6B GPR137 GPR27 GPR85 GPX4 GRAMD1C GREB1L GRIK5 GRINA GRK3 GRK4 GSG1 GSKIP GSTK1 GSTM3 GSTO2 GTF2F1 GTF2H2C GTF3A GTSE1 GTSF1L GXYLT2 H1-0 H1-1 H1-10 H1-2 H1-3 H1-4 H1-7 H2AC1 H2AZ1 H2BC1 H2BC11 H2BC14 H3-4 H3C11 H3C2 H4C13 H4C3 H4C4 H4C5 H6PD HACD3 HACD4 HADHA HASPIN HAUS6 HAUS8 HAX1 HBQ1 HCAR2 HCFC2 HCN3 HCRT HDAC1 HDAC6 HDGFL1 HDGFL2 HEATR5B HEBP2 HECW2 HELB HELLS HEMGN HERC6 HERPUD1 HES1 HESX1 HEXB HEY1 HGS HIF1AN HIGD1A HINT3 HIP1 HIPK2 HLF HMCES HMGA1 HMGB4 HMMR HMOX2 HNF1B HNRNPA0 HNRNPAB HNRNPL HNRNPUL1 HORMAD1 HORMAD2 HOXD9 HPS3 HSF1 HSF2 HSF2BP HSF5 HSP90B1 HSPA13 HSPA14 HSPA2 HSPA4 HSPA4L HSPA5 HSPA6 HSPB1 HYCC1 HYOU1 ICMT ID3 IER2 IFI16 IFNAR1 IFT122 IFT140 IFT20 IFT22 IFT43 IFT46 IFT56 IGF2BP1 IGF2BP3 IGFBP6 IHO1 IL13RA1 IL13RA2 IL17RD IL18 IL1R1 IL1RN IL4I1 ILF2 INSM1 INTS11 INTS13 INTS14 INTS6L IPO4 IPO8 IQCB1 IQCC IQCF1 IQCF2 IQCF3 IQCF5 IQCF6 IQCH IQGAP2 ISG20L2 ISOC2 ITGAV ITPR2 IZUMO2 IZUMO3 IZUMO4 JADE3 JAGN1 JARID2 KANSL1 KASH5 KAT2B KCNA2 KCNAB1 KCND2 KCTD19 KCTD2 KDELR1 KDELR2 KDM1B KDM5B KDM5C KIDINS220 KIF13A KIF1A KIF21A KIF24 KIF2B KIF3A KIF5B KIF9 KLC4 KLF12 KLHDC2 KLHDC3 KLHDC9 KLHL10 KLK8 KMT2C KPLCE KPNA5 KRABD1 KRR1 KXD1 L1TD1 L2HGDH L3MBTL4 LAMA1 LAMP2 LAMP3 LANCL2 LAP3 LARP1B LARP7 LBHD1 LCA5 LCA5L LCE1C LCE2D LCLAT1 LCOR LCORL LDHB LDHC LECT2 LEMD1 LETM2 LGALS3 LGALSL LIMCH1 LIN52 LIN7A LIPE LMAN2 LMBR1L LMBRD2 LMO4 LNP1 LOC728392 LPCAT2 LPCAT3 LPIN2 LRCH1 LRCH2 LRCH4 LRFN2 LRFN3 LRGUK LRIG1 LRIG3 LRP2BP LRRC18 LRRC23 LRRC36 LRRC40 LRRC46 LRRC49 LRRC59 LRRC71 LRRC73 LRRCC1 LRRIQ3 LRWD1 LSM1 LSM7 LTAP1 LTBP1 LUZP4 LXN LY6K LYAR LYLDT1 LYPD4 LYRM7 LYZL1 LYZL4 LYZL6 M1AP M6PR MAGEB10 MAGEB2 MAGEB6 MAJIN MAL2 MAN1B1 MAN2C1 MANEA MAP3K4 MAP3K5 MAP7D3 MAPKAPK2 MAT2A MB21D2 MBD1 MBD5 MBD6 MBNL1 MBTD1 MCF2 MCM10 MCM2 MCM3 MCM5 MCM7 MCUR1 MDC1 MDH1B ME2 MEA1 MED15 MED7 MEF2C MEGF9 MEI1 MEIOB MEIOC MEIOSIN METRNL METTL17 METTL8 METTL9 MFAP2 MFHAS1 MGAT4A MGAT4D MILR1 MIMS1 MINDY1 MIS18BP1 MISFA MIXL1 MKRN2 MLANA MLF1 MLF2 MLLT10 MLLT3 MMP24OS MNT MOB1B MORN5 MOV10L1 MPI MPP7 MRGBP MROH2B MRPL1 MRPL20 MRPL27 MRPL34 MRPL38 MRPL51 MRPL53 MRPS15 MRPS21 MRPS25 MRPS5 MRTO4 MS4A14 MS4A3 MS4A5 MS4A6E MSH4 MSRB2 MTFR1 MTFR2 MTHFD1L MTMR12 MTMR2 MTO1 MTTP MTUS1 MTUS2 MVD MXD1 MYB MYBBP1A MYCBPAP MYEF2 MYG1 MYLIP MYO1E MYO5C MYO6 MYOZ1 NAA80 NAB1 NACA NACC1 NAPA NAPG NAT10 NBN NBPF1 NBPF3 NCOA5 NCOR2 NCSTN NDRG2 NDUFA1 NDUFA3 NDUFAF3 NDUFAF8 NDUFS7 NDUFV1 NDUFV3 NECAP2 NEDD1 NEDD4L NEK1 NEK10 NEK11 NEK2 NEK4 NELFA NETO1 NFAT5 NFE2L1 NFIA NFIB NFIL3 NFKB1 NFKBIA NFKBIB NFKBIZ NFYB NICN1 NIN NIT1 NKAPL NKRF NKX6-2 NME5 NMT1 NOG NOP56 NOSIP NPAP1 NPAS2 NPC1 NPTN NPTX2 NRCAM NRIP3 NRP1 NSD2 NSFL1C NSUN4 NSUN5 NUCB1 NUDT11 NUDT3 NUF2 NUP188 NUP205 NUP210 NUP210L NUP42 NUP85 NUP88 NUS1 NUSAP1 OAZ1 OAZ3 OCRL ODAD1 ODAD2 ODAD4 ODF1 ODF2 ODF4 OFD1 OIP5 OPA1 OR14A2 OR1C1 OR6C3 OR6C75 OR8D4 ORC2 ORC6 OS9 OSBPL3 OSBPL6 OSER1 OSTF1 OTULINL OXCT2 P2RY1 P3H1 P4HA3 PABIR2 PABPC3 PACRG PADI4 PAFAH1B1 PAG1 PAGE1 PAGE2 PAGE2B PAGE4 PAN2 PAPOLB PAQR7 PARD3 PARP16 PARP4 PARPBP PAXX PBK PBX1 PCBP1 PCDH19 PCDHB2 PCED1A PCLO PCMT1 PCMTD1 PCNX2 PCNX3 PCYT2 PDCD5 PDE12 PDE4DIP PDE6D PDGFD PDHA2 PDIA6 PDLIM1 PDP2 PDRG1 PEBP1 PEBP4 PEG10 PENK PEX1 PEX19 PEX3 PFDN1 PFDN6 PFKM PFKP PFN4 PGAM2 PGAM5 PGAP2 PGAP6 PGBD5 PGD PGK2 PGM2 PGRMC1 PHACTR2 PHAF1 PHB1 PHF20 PHF6 PHF7 PHKG2 PHOSPHO1 PHOSPHO2 PHYHIPL PI4K2B PICK1 PIGK PIGL PIGM PIGO PIGQ PIGS PIH1D1 PIK3CA PIK3CB PINK1 PIP4P1 PIP4P2 PIWIL1 PIWIL2 PIWIL4 PKD2 PKD2L2 PKDREJ PKM PKMYT1 PKNOX1 PLA2G6 PLAAT3 PLAAT5 PLAC8 PLAC8L1 PLBD1 PLBD2 PLCD4 PLCZ1 PLEKHJ1 PLIN3 PLK1 PLK2 PLS3 PMM1 PNMA1 PNMA6E POGZ POLA2 POLDIP2 POLE POLH POLK POLR1H POLR2D POLR2E POLR3A POM121L12 POM121L2 POMT1 PON3 POP5 POR POU5F2 PP2D1 PPA2 PPARG PPDPF PPFIBP1 PPIA PPIB PPM1A PPM1B PPM1G PPP1R11 PPP1R12C PPP1R15B PPP1R1C PPP1R2C PPP1R42 PPP1R7 PPP1R9A PPP3CC PPP3R1 PPP4C PPP4R3C PPP5C PRAME PRC1 PRCC PRDM1 PRDM14 PRDM7 PREX2 PRKACA PRKACB PRKACG PRKAR2A PRKCA PRKCSH PRKG2 PRM1 PRM2 PRM3 PRMT2IP PROCA1 PROSER3 PRPF19 PRPF39 PRR11 PRR20G PRR22 PRR23A PRR23C PRRC2A PRSS21 PRSS50 PRSS54 PRSS57 PRSS58 PSIP1 PSMA8 PSMB1 PSMB3 PSMC3 PSMC3IP PSMC4 PSMC5 PSMD3 PSMD8 PSORS1C1 PSTK PTBP1 PTGES3 PTGFRN PTP4A3 PTPN11 PTPN14 PTPN2 PTPRG PTPRJ PWWP3A PYCARD PYGL QDPR QRFPR R3HDM1 RAB12 RAB28 RAB4A RAB8B RABAC1 RACGAP1 RAD21L1 RAD51 RAD51AP2 RAD54L RAD9B RALA RALGPS2 RALY RAMP2 RANBP3 RANBP6 RANGAP1 RANGRF RAP1B RAP1GDS1 RARS1 RASEF RASGEF1A RASSF9 RBAK RBBP9 RBL1 RBM24 RBM25 RBM28 RBM44 RBMS1 RBMX RBMX2 RBP4 RCN2 RDM1 RDX REC114 REC8 RECQL REDIC1 REEP4 REEP5 REPS2 RESF1 REV3L REX1BD REXO5 RFC5 RFPL4B RFX2 RFX4 RGL2 RGP1 RGS10 RGS2 RGS7 RGSL1 RHBDD2 RHOT2 RHOXF1 RIBC2 RIGI RING1 RIOK3 RMDN2 RMND5B RMP64 RNASEH2B RNF11 RNF113A RNF126 RNF128 RNF13 RNF130 RNF133 RNF139 RNF141 RNF148 RNF151 RNF167 RNF207 RNF212B RNF217 RNF32 RNF34 RNF40 RNFT1 RNGTT RNPS1 ROCK1 ROPN1L RPA2 RPGR RPL10L RPL22L1 RPL39L RPL5 RPS14 RPS19 RPS4X RPS4Y2 RPS6KA3 RPS9 RPUSD3 RRAGB RRM1 RRM2 RSF1 RSKR RSPH6A RSPH9 RTCB RTF2 RTL6 RTN4IP1 RUNX1 RUNX3 RUVBL1 RUVBL2 RWDD2B RYK S100A10 S100A11 S100A13 SACS SAE1 SAGE1 SALL1 SALL3 SAMD15 SAMD4A SAMHD1 SAP25 SART3 SASH1 SATB1 SAXO1 SAXO2 SAXO4 SCAND3 SCAP SCARB1 SCARB2 SCG3 SCGB1D2 SCML1 SCML2 SCP2D1 SCYL1 SDC2 SDHAF4 SDHD SDR16C5 SEC16A SEC24C SEC61A2 SECISBP2L SELENOK SELENOP SELENOS SELENOT SELENOW SEMA3C SEMA4D SEMA6D SENP1 SENP2 SEPTIN12 SERPINB6 SERPING1 SERPINI1 SF1 SF3B5 SGCE SGO2 SGTA SH2D4A SH3BGRL SH3D19 SH3GL2 SH3GL3 SHARPIN SHCBP1 SHCBP1L SHE SHOC1 SIDT2 SIGMAR1 SIMC1 SIPA1L2 SIRPA SIRPD SIVA1 SLC25A2 SLC25A28 SLC25A30 SLC25A31 SLC25A35 SLC25A39 SLC26A8 SLC2A3 SLC2A5 SLC31A1 SLC38A9 SLC3A2 SLC43A3 SLC4A8 SLC51B SLC5A6 SLC6A16 SLC7A7 SLC9A7 SLC9B1 SLC9C1 SLC9C2 SLCO6A1 SLIT2 SMAD3 SMAD4 SMAD6 SMAD9 SMARCA1 SMARCC2 SMC1B SMCHD1 SMCP SMCR8 SMDT1 SMIM10L1 SMPD2 SMYD2 SNAI2 SNAPC3 SNN SNRNP40 SNRNP70 SNRPB SNRPG SNX11 SNX14 SNX5 SOBP SORBS3 SORL1 SOS1 SOX30 SOX4 SOX6 SP3 SPACA1 SPACA3 SPACA4 SPACA7 SPACDR SPAG1 SPAG4 SPAG5 SPAG6 SPAG8 SPANXB1 SPAST SPATA16 SPATA18 SPATA19 SPATA20 SPATA22 SPATA3 SPATA31A1 SPATA31F1 SPATA31F3 SPATA31G1 SPATA32 SPATA33 SPATA4 SPATS1 SPDYA SPEM1 SPEM2 SPESP1 SPG21 SPINK2 SPINT2 SPIRE1 SPMAP1 SPMIP3 SPMIP4 SPMIP5 SPMIP6 SPMIP9 SPOP SPOPL SPPL2B SPPL2C SPTSSA SPZ1 SQLE SQOR SQSTM1 SRCAP SRD5A3 SREK1 SRP72 SRP9 SRRT SRSF1 SRSF3 SRSF6 SSBP2 SSMEM1 SSNA1 SSR2 SSR3 ST3GAL4 ST7L STAG3 STARD10 STARD6 STARD7 STAT4 STIM1 STK11 STK25 STMN2 STPG3 STPG4 STRADA STRIP2 STT3A STX12 STX18 STX3 STX7 STXBP2 STXBP3 STXBP5L STYXL1 SUGP2 SUMO1 SUN3 SUN5 SUPT20HL2 SUSD6 SWAP70 SYCE1 SYCE2 SYCE3 SYCP2 SYCP2L SYCP3 SYNE2 SYNGR2 SYNGR4 SYTL2 TAB3 TAC1 TACC2 TACSTD2 TAF11 TAF12 TAF1D TAF4B TAF7L TAF9 TAGLN2 TARBP1 TAS2R42 TATDN1 TBATA TBC1D7 TBCCD1 TBL1X TBL2 TBX18 TCEANC TCF25 TCF4 TCF7L2 TCL1A TCP10L TCP11 TCP11L2 TCTN1 TCTN2 TDRD1 TDRD10 TDRD9 TDRKH TEC TEKT3 TEKT5 TENT4A TENT5C TERB1 TERB2 TESK1 TESK2 TESMIN TET2 TEX101 TEX11 TEX12 TEX13C TEX14 TEX19 TEX2 TEX26 TEX30 TEX35 TEX36 TEX38 TEX46 TEX51 TEX53 TEX55 THAP7 THOP1 THRA THTPA TIAM1 TIMD4 TIMM23 TIMM50 TIMM8A TJP1 TKTL2 TLCD3B TLE3 TLK1 TLK2 TM2D1 TM7SF3 TM9SF3 TMC7 TMCO2 TMCO5A TMED5 TMEM107 TMEM108 TMEM116 TMEM120A TMEM123 TMEM144 TMEM14A TMEM14C TMEM170A TMEM171 TMEM190 TMEM191C TMEM202 TMEM205 TMEM210 TMEM225 TMEM225B TMEM238 TMEM239 TMEM245 TMEM247 TMEM270 TMEM33 TMEM38B TMEM41B TMEM42 TMEM59 TMIGD3 TMLHE TMPRSS12 TMSB10 TMSB15A TMUB2 TMX4 TNFRSF10D TNFSF8 TNP1 TNP2 TNPO2 TNPO3 TOB2 TOMM20 TOMM20L TOP2A TOP2B TOP3A TOPBP1 TP53I3 TP53TG5 TP63 TPD52L3 TPM2 TPM4 TPST1 TPTE TRA2A TRAFD1 TRAK2 TRAM1 TRAPPC3 TRERF1 TRIM24 TRIM41 TRIM42 TRIM54 TRIM69 TRMU TRPS1 TRUB1 TSACC TSBP1 TSGA10 TSHZ3 TSKS TSN TSNAXIP1 TSPAN16 TSPYL6 TSR1 TSSK6 TSTD1 TTC13 TTC14 TTC21A TTC23L TTC29 TTC39C TTC5 TTLL5 TTLL9 TUBA3C TUBA3D TUBA3E TUBE1 TUBG1 TUFM TUT1 TVP23A TWF1 TXNDC16 TXNDC17 TXNIP TXNRD3 TYSND1 TYW3 U2AF2 UBAC2 UBALD2 UBAP1 UBB UBE2E1 UBE2J2 UBE2Q1 UBL4B UBLCP1 UBQLN3 UBR1 UBR4 UBTD2 UBXN11 UBXN6 UFC1 UGCG UNK UPF1 UQCRC1 USP16 USP2 USP32 USP37 USP44 USP45 USP5 USP51 USP9Y UTP20 UTRN UTY UXS1 VAV3 VCAM1 VCF1 VEZT VIM VKORC1 VMA12 VPS25 VPS28 VPS35 VPS52 VRK3 VSIG10L2 VSTM2A VSTM4 WASHC2A WASHC2C WASHC3 WASHC5 WBP2 WBP2NL WDR11 WDR31 WDR35 WDR43 WDR53 WDR62 WDR72 WDR73 WDR76 WDR83OS WDR87 WNK1 WRN XBP1 XKR9 XPO7 XRCC2 XRCC4 XRRA1 YAP1 YARS2 YBEY YBX2 YEATS2 YEATS4 YIPF2 YIPF4 YPEL1 YPEL2 YWHAB YWHAE ZBTB11 ZBTB14 ZBTB17 ZBTB32 ZBTB33 ZBTB45 ZC2HC1C ZC3H11D ZC3H13 ZCCHC9 ZDHHC13 ZDHHC19 ZDHHC2 ZDHHC20 ZEB2 ZFP69 ZFP91 ZFPL1 ZKSCAN7 ZMYND10 ZMYND19 ZMYND8 ZNF181 ZNF227 ZNF232 ZNF236 ZNF267 ZNF354B ZNF385D ZNF433 ZNF473 ZNF487 ZNF507 ZNF518B ZNF521 ZNF532 ZNF541 ZNF546 ZNF558 ZNF608 ZNF609 ZNF644 ZNF655 ZNF683 ZNF689 ZNF791 ZNF829 ZNF850 ZNF91 ZNF93 ZNF99 ZNFX1 ZNRD2 ZNRF1 ZPBP ZPBP2 ZSWIM2 ZSWIM8 ZW10 ZWILCH ZWINT
Column: mmc3.xlsx-A_Comp_T-_vs_T-Symbol
Caption: populations of differentiating spermatogonia, meiotic and postmeiotic populations, are provided in Figures S3–S5 and **Table S2**  Table S2. List of DEGs at the different transitions of germinal cell states(A) List of DEGs in the β-2M−SPα-6+THY1+ (T+), β-2M−SPα-6medTHY1− (T−), spermatocyte I (4N), spermatocyte II (2N), and spermatid (N) populations at the different transitions of cell states (fc>2, p<0.02).(B) List of DEGs in the β-2M−SPα-6+THY1+ population (fc>2, p<0.02).(C) List of transcriptional regulators (TR) that varied across spermatogenesis and preferentially enriched in the β-2M−SPα-6+THY1+ population (fc>2, p<0.02)

Paper: PMC9023810 (part 2 of 3)
